Paper: PMC12850628
Gene lists read by software from the paper's tables and supplementary files (Rummagene). Names were converted to human gene symbols, whatever the organism studied; row order is not kept.

Column: FSB2-40-e71486-s001.xlsx-负离子模式-Class
Genes (7): APOE, PCSK7, PC, JUP, IRF6, SLC7A7, LPA
